Paper: PMC10615008
Gene lists read by software from the paper's tables and supplementary files (Rummagene). Names were converted to human gene symbols, whatever the organism studied; row order is not kept.

Column: media-1.xlsx-Supplementary_Table_3-Unnamed_1
Caption: 1A. Cell-type proportions were not significantly different across the two populations (Figure 1B and **Supplementary Table 1**)
Genes (308): A1BG, ABTB1, ADTRP, AFAP1, AFF4, ALOX5AP, AMT, ANKAR, ANPEP, ANXA2, ANXA5, AOAH, ARHGAP24, ARL5A, ARPC1B, ARPC4, ATIC, ATP5F1A, ATP5PB, ATP5PD, B2M, B3GNT8, BASP1, BBLN, BDH1, BIN1, C11orf21, C19orf81, C2orf81, C6orf62, CA11, CALM1, CALM3, CCDC144A, CCDC18, CCDC88B, CD4, CD44, CD53, CD84, CD8B, CD93, CDKN1C, CDKN2A, CEP85L, CES1, CHI3L2, CHIC2, CHPT1, CHRAC1, CKM, CLDND1, CLEC11A, CLEC4G, CMTR2, CNIH1, COX14, CPA5, CPNE8, CREG1, CTSC, CYP27A1, DAAM1, DAZAP2, DCP2, DDX11, DEGS1, DHRS1, DHRS4L2, DNASE2, DPEP2, DSE, DUSP1, E2F6, ECE1, ECRG4, EFNA1, EIF4A1, EIF5A, EMB, EPHX1, EPSTI1, ERP29, ESYT2, EVL, EXOC3, FABP5, FAM162A, FAM184B, FBXL15, FBXO6, FCGR2A, FHIT, FMN1, FNDC3B, GCC1, GDI2, GMPR, GNLY, GOLM1, GPBP1, GPX4, GSTP1, GSTT1, HACD1, HBA1, HIP1R, HLA-DPA1, HLA-DPB1, HLA-DQA1, HLA-DRB1, HNRNPM, HPGD, HSPBAP1, ICA1L, ICE1, ID2, IDH2, IER5, IFI44, IFI44L, IFI6, IFITM3, IKZF1, IKZF5, IL1RN, INO80B, INSIG2, IRF2BP2, ISCU, ISG15, ITGB7, JAK1, JPT1, JUNB, KLF6, KRT1, KRT10, LAIR2, LASP1, LEPROT, LGALS1, LILRB4, LIN7A, LRRC37A2, LTA4H, LY6E, LYPLAL1, MACROH2A1, MAP3K3, MAPDA, MARCKSL1, MCL1, MGLL, MGST2, MIDN, MINK1, MIS18BP1, MORF4L1, MPPE1, MRPL23, MRPL41, MRPL53, MYADM, MYCL, MYL6, NAAA, NAPRT, NDFIP1, NDUFAF2, NDUFC2, NDUFS5, NF1, NINJ2, NLRP2, NOL7, NOSIP, NPIPB15, NRGN, NT5C3A, OASL, OAZ1, OXLD1, PAPSS1, PARP14, PASK, PCBP2, PCED1B, PCMTD1, PCNT, PDAP1, PDCD5, PDPR, PDXDC1, PDZD8, PFDN5, PGGHG, PID1, POLR2I, POLR2J, PPBP, PPDPF, PPIA, PPIL3, PPM1F, PRMT2IP, PSMG4, PTGDS, PTGIR, PTMS, PXMP2, RAB3D, RAC1, RAF1, RALBP1, RAP1B, RBIS, RIN2, RNF144A, RNF214, RPL10A, RPL11, RPL36AL, RPS10, RPS14, RPS21, RPS28, RPS3, RSRC1, RUMY1, RUNX2, RWDD2B, S100A10, S100A8, S100P, SAMD3, SAMD4A, SCAMP3, SCP2, SDHD, SET, SEZ6L, SHOC2, SHTN1, SIDT2, SIGLEC10, SIGLEC14, SIN3B, SIRPB1, SIRPB2, SIRT1, SIVA1, SMAGP, SNRNP25, SOD1, SOX4, SPATS2L, SPTBN1, SQOR, SRD5A1, SRP14, SRSF11, SSR2, ST13, ST6GALNAC2, STK25, STMN3, SURF1, SVIP, SYNGR1, TAPBPL, TBXAS1, THRA, TM6SF1, TMBIM1, TMEM50A, TMEM69, TNFRSF18, TNFRSF4, TOMM7, TPR, TRIAP1, TRNT1, TSPAN33, TSPO, TSTD1, TSTD3P, TTC39C, TUBB, TWF1, TYROBP, UAP1L1, UBC, UNG, USP8, UTP25, UTS2, VDAC2, VIM, WHAMM, YBEY, YPEL5, YWHAQ, ZCCHC9, ZCRB1, ZNF100, ZNF844, ZNG1A

Column: media-1.xlsx-Supplementary_Table_5-Unnamed_1
Caption: 1A. Cell-type proportions were not significantly different across the two populations (Figure 1B and **Supplementary Table 1**)
Genes (90): ABTB1, ADTRP, ALOX5AP, ANPEP, ANXA2, AOAH, ARL4A, ARPC1B, B2M, BIN1, BIN2, CCZ1B, CD81, CHPT1, CNN2, CPA5, CPNE8, DAAM1, DAZAP2, DDX11, DEGS1, DNASE2, DUSP1, EIF5A, ERP29, FAM184B, FMN1, FOS, GDI2, GNLY, GPX4, GSTP1, HBA1, HBA2, HBB, HLA-DPA1, HLA-DPB1, HLA-DQA1, HSPBAP1, IFI44L, ING1, KLF6, LARS1, LASP1, LEPROT, LGALS1, LRRC37A2, LTA4H, LY6E, LYAR, MCL1, MINK1, MOB1A, MORF4L1, MYADM, MYL6, MZT2A, NAPRT, NDFIP1, NDUFAF2, NDUFS5, OXLD1, PASK, PDXDC1, PID1, PPDPF, PPIA, PPIL3, RAP1B, RPL10A, RPL11, RPL36AL, RPS10, RPS3, S100A10, S100P, SIDT2, SIRPB1, SOX4, STMN3, SVIP, SYNGR1, THRA, TSTD1, TTC39C, UBC, UTS2, YBEY, ZNF578, ZNG1A

Column: media-1.xlsx-Supplementary_Table_6-Unnamed_1
Caption: 1A. Cell-type proportions were not significantly different across the two populations (Figure 1B and **Supplementary Table 1**)
Genes (563): AACS, AAK1, ABHD5, ABLIM1, ACTB, ADA2, ADAM8, AFDN, AIF1, ALOX5, ANKRD12, ANKRD36, ANKRD36C, ANPEP, ANXA1, ARF5, ARGLU1, ARHGAP24, ARID5B, ARL4C, ARL6IP1, ARL8A, ARPC1A, ARPC1B, ARPC2, ASAH1, ATF7IP2, ATP2B1, ATP5MC2, ATP5ME, ATP5MG, ATP6V0B, ATXN7L3B, AVPI1, BAG3, BCL11B, BCL7C, BLOC1S1, BLOC1S2, BLVRA, BLVRB, BMERB1, BRD9, BROX, C1orf162, CALM3, CAMTA1, CAPNS1, CARD11, CARHSP1, CBX3, CCDC12, CCDC141, CCDC69, CCNDBP1, CD160, CD1C, CD2, CD300E, CD37, CD40, CD44, CD47, CD52, CD63, CD7, CD74, CD79A, CD96, CDC42SE1, CDCA7L, CDH20, CDKN1A, CEBPB, CEBPD, CELF1, CELF2, CENPB, CERS4, CES4A, CFL1, CHD1, CHKB, CHL1, CHMP1B, CHRAC1, CHST2, CIRBP, CLASP2, CLDND1, CLIC1, CLMB, CLOCK, CMC2, CNNM3, COMMD8, COPE, COPS9, COQ7, COTL1, COX4I1, COX6C, COX7C, CSF1R, CSF3R, CSRNP1, CST7, CTSC, CTSH, CTSZ, CTTNBP2NL, CUL7, CXXC5, CYBA, CYCS, CYP4F22, CYRIA, CYSTM1, DACT1, DCLRE1C, DCPS, DDIT4, DDX17, DDX43, DECR1, DGKE, DHRS12, DHX40, DPP7, DUSP1, DUSP2, EEF1B2, EEF1D, EID1, EIF2B5, EIF3E, EIF3F, EIF3H, EIF3K, EMP3, EPHB6, EPM2AIP1, ERCC2, ETS2, EVI2B, EXTL2, F2R, FAM13A, FAM234B, FAM24B, FASTK, FCER1G, FCGR2B, FCGR3A, FCGRT, FCRLA, FCRLB, FIS1, FKBP1B, FKBP5, FTH1, FTL, FUS, FUT7, FXYD6, FYB1, FYN, G0S2, GABARAPL1, GAPDH, GBP2, GCA, GGCT, GLIPR2, GMEB2, GNG5, GPR183, GSTP1, GTF3A, GTPBP10, GUF1, GUK1, GYG1, GZMA, GZMB, H2AC25, H2AZ1, H2BC5, H3-3B, HCST, HEXA, HHEX, HIBCH, HINT1, HLA-DPA1, HMGN1, HMGN3, HNRNPA2B1, HOPX, HSBP1L1, HSPB1, ICA1L, ICAM3, ICE1, IER2, IFITM1, IGF1R, IKZF1, IL10RA, IL11RA, IL12RB1, IL32, INIP, INO80, IPCEF1, IQGAP1, IRF8, IRS2, ITGA4, ITGAE, ITGAM, ITGAX, ITGB1, JHY, JMY, JUNB, KBTBD11, KCNAB2, KLF3, KLF9, KLHL7, KMT2E, LAG3, LBH, LCP1, LEO1, LGALS3, LGALS8, LGR6, LIPA, LMNA, LMO2, LPXN, LRRC58, LTB, LY6E, LYAR, LYRM4, LYSMD2, LYZ, MACROH2A2, MAF, MCCC1, MCL1, MCUB, MDH1, ME3, MED15, MEF2C, MEGF8, MERTK, MGST1, MIB2, MIDN, MIER1, MIF, MIS18BP1, MKRN2, MMEL1, MMP23B, MPZL2, MROH6, MRPS33, MTAP, MTLN, MYBBP1A, MYEF2, MYL11, MZF1, N4BP2L2, NAALADL1, NACA, NAP1L1, NCALD, NCR3, NDUFB1, NDUFB10, NDUFC1, NEIL1, NICOL1, NLRP2, NMNAT3, NOP53, NOP56, NOSIP, NPC2, NPM1, NPM3, NRAS, NUCLEOLIN, NUP107, ODF2L, OLR1, OMA1, OOEP, OSM, PADI4, PAN3, PARVB, PCF11, PCID2, PCM1, PDGFRB, PDLIM2, PEBP1, PHF1, PIK3AP1, PIK3R1, PIM1, PIM3, PKIB, PKM, PLAAT4, PLAC8, PLAUR, PLEC, PMS1, PNISR, PNN, POLR2L, POMC, POMK, PPDPF, PPIP5K2, PPOX, PPP1R2, PPP1R21, PPP1R9B, PPP2R2A, PRDM1, PRDX2, PRMT9, PRR5, PRSS23, PSAP, PSMA7, PSMB5, PSTK, PTGDS, PTMA, PTP4A3, PTPRC, PTRHD1, PYM1, RAB11FIP1, RAB28, RAB2A, RAB5IF, RABIF, RABL2B, RALGDS, RAP1A, RARS2, RBM33, RBPJ, RCBTB1, RCBTB2, RELT, RGCC, RHOF, RIC1, RNASET2, RNF126, RNF130, RNF138, RNF149, RNF157, RNF167, RNF212, RPL10A, RPL13A, RPL15, RPL17, RPL18, RPL22, RPL23, RPL24, RPL26, RPL27, RPL27A, RPL29, RPL31, RPL34, RPL35A, RPL36AL, RPL37, RPL37A, RPL41, RPL7, RPL7A, RPLP0, RPLP1, RPLP2, RPS11, RPS12, RPS15, RPS15A, RPS16, RPS19, RPS19BP1, RPS20, RPS21, RPS24, RPS27A, RPS27L, RPS29, RPS6, RPS8, RPSA, RSL24D1, RSU1, RXRA, S100A10, S100A12, S100A8, S100A9, S1PR1, SCCPDH, SCGB3A1, SCRIB, SDCCAG8, SDHA, SEC11A, SELENOM, SERP1, SERPINA1, SERPINB1, SERPINE2, SETD9, SFMBT2, SFPQ, SGK1, SH3BGRL3, SHMT2, SHTN1, SIDT1, SKP1, SLC25A15, SLC25A45, SLC25A51, SLC2A3, SLC39A8, SLC4A1AP, SLF1, SMAD5, SMAP2, SNX9, SOCS2, SOCS3, SOD1, SON, SORBS3, SPOCK2, SPON2, SRD5A1, SRGN, SRP9, SRPK2, SSR3, STARD4, STING1, STK17B, STX16, SUMO3, SUPT4H1, SUSD4, SYNE1, SYPL1, TAGAP, TAGLN2, TANGO2, TAOK1, TAPT1, TBC1D10C, TBC1D8, TBXAS1, TENT5A, TERF1, TERF2IP, THAP11, THBS1, THUMPD1, TIMM17A, TIMM9, TLCD1, TM9SF2, TMED3, TMEM123, TMEM14C, TMEM33, TMEM38A, TMEM64, TMEM9B, TMSB10, TMX1, TMX4, TNFRSF18, TNFRSF4, TNFSF8, TNIK, TNIP1, TNRC6C, TOMM22, TP53I13, TPI1, TPM3, TRAF2, TRAPPC1, TRIM26, TRIM54, TRIM56, TRMT1, TRPM4, TSHZ2, TSNAX, TSPAN3, TSTD1, TUBA1A, TUBA4A, TXN, TYMP, TYROBP, TYSND1, UBA52, UBE4B, UFC1, UNC119, UPP1, UQCRB, UQCRC1, UROS, USP3, VIM, VMA22, VSIR, WIPI2, WRN, XTBD1, YBX1, YPEL5, YY1, ZBED6, ZCCHC7, ZFP36L1, ZFP36L2, ZG16B, ZKSCAN1, ZMPSTE24, ZMYND11, ZNF570, ZNF639, ZNF891, ZYG11B
